Paper: PMC6371497
Gene lists read by software from the paper's tables and supplementary files (Rummagene). Names were converted to human gene symbols, whatever the organism studied; row order is not kept.

Column: 40425_2018_492_MOESM1_ESM.xlsx-Table_S1-Table_S1_Sequence_alterations_detected_in_the_primary_tumor_of_LUAD-3001
Caption: be non-responsive to immunotherapy who derived durable clinical benefit and prolonged overall survival from anti-PD-**1**  Table S1. Sequence alterations detected in the primary tumor of LUAD-3001, Table S2. Sequence alterations detected in the primary tumor of CRC-010, Table S3. Specimen characteristics used for genomic and immunologic analyses, Table S4. Putative neoantigens tested in LUAD-3001, Table S5. Putative neoantigens tested in CRC-010, Table S6. Neoantigen-specific T cell clonotypes detected in patients LUAD-3001 and CRC-010 (XLSX 98 kb)
Genes (30): ST18, THOC5, GSS, ANXA2, RP1L1, FMO3, FBXL13, ARHGEF6, FDPS, RASA1, PCDHB16, PCLO, GPNMB, DDHD2, HCN1, RGS7, CNTNAP2, BRAF, HEG1, AEN, SETD2, PAMR1, TTN, CEACAM21, TFAP2A, G6PC1, WEE2, ZFP37, SCN4A, SPICE1

Column: 40425_2018_492_MOESM1_ESM.xlsx-Table_S2-Table_S2_Sequence_alterations_detected_in_the_primary_tumor_of_CRC-010
Genes (115): GNAS, SERPINA12, MUS81, LCTL, HYAL4, APC, EBF2, C5AR1, NETO2, DNAJC4, HIF3A, PAPPA2, ST8SIA4, PGLYRP2, SKOR1, AFF2, DCUN1D3, NOS3, GMEB2, PSTPIP1, HHIPL2, FYCO1, STON1-GTF2A1L, WTAP, MED13L, OR2G2, GUCY2F, SDK2, DMD, SHE, COL18A1, TMEM108, DMRTA1, SPATA31E1, MSC, MXRA5, ZFR2, ADAD2, COL4A1, TGFBR2, AKR1B1, TTC38, GRAP2, FRMD8, NIN, GRIN1, TBX1, TDRD15, DLGAP1, KRT37, OR1A2, OR11L1, HIP1, C16orf95, OR52K1, SCEL, SRSF4, CAPN14, SIGLEC1, HRNR, WDR17, SLFN11, BRAF, GARIN6, PTPRN2, ACVR2A, AFDN, CNTNAP4, ORMDL1, TENM4, ZNF532, AKT1, PILRB, KCNH1, KY, EXOC3L4, LRRTM4, THBD, GDF7, OTOG, RFPL3, MAPKBP1, MAN2A1, KRTAP10-10, RGS6, APOB, CUX2, INHBA, DCAF4L2, BCL11A, BORCS6, SALL3, PCDHB16, TCF21, SULT6B1, FRMD7, WSCD2, SYNE2, ZNF469, KRT86, PXN, TFPI, SEPTIN4, ATG9B, DLGAP5, DDI1, IQSEC3, PTPRT, SLC35E2B, ABCA5, ATRNL1, POM121L12, POU3F4, SKOR2, DOCK7

Column: 40425_2018_492_MOESM1_ESM.xlsx-Table_S4-Unnamed_2
Genes (13): GPNMB, FDPS, SETD2, CEACAM21, PCLO, FMO3, RASA1, HEG1, GSS, BRAF, ANXA2, THOC5, SPICE1

Column: 40425_2018_492_MOESM1_ESM.xlsx-Table_S5-Unnamed_2
Genes (16): COL4A1, MED13L, ABCA5, AKT1, ORMDL1, TDRD15, DCUN1D3, SKOR1, SIGLEC1, MUS81, EXOC3L4, PTPRN2, BCL11A, SYNE2, OR52K1, GRAP2
